Paper: PMC7338973
Source: Rummagene, which extracts columns of genes from supplementary tables. Genes are given as human symbols even where the study used another organism, and not in the table's order.

Column: BMRI2020-5024942.nxml--Genes
Caption: The 14 gene families annotated based on human gene classification in the HGNC database (**Table 2**)  Gene function annotation resultsEDN2/CXCL5/APLNLTBP2HSPA5MMP9MAVSPTPN11AKT2IGLV8.61/IGHV3.73/IGLV4.60/PLAU/IGKV1.6:
Genes (6): AKT2, HSPA5, LTBP2, MAVS, MMP9, PTPN11
